Source: Rummagene, which extracts columns of genes from supplementary tables. Genes are given as human symbols even where the study used another organism, and not in the table's order.

Genes (15): CXCL3, CDK6, DNMT1, BMF, IL6, MMP9, MMP7, CCL5, CDK4, GAPDH, TMEM92, RB1, CD44, CCL20, CXCL8
Column: MOL2-15-1256-s001.docx-0-Gene
Caption: using the 2‐ΔΔCT method relative to GAPDH. The primers used are listed in Table **S1**  Table S1. Sequences of primers used in QPCR experiments  Click here for additional data file

Paper: PMC8024739
